Paper: PMC3766266 (part 66 of 105)
Gene lists read by software from the paper's tables and supplementary files (Rummagene). Names were converted to human gene symbols, whatever the organism studied; row order is not kept.

Column: 1476-4598-12-70-S6.xlsx-c2_all_v3_1_symbols_7ARACNE_FAe-Unnamed_177
Genes (596): ABHD2, ACTB, ADAM8, ADAMDEC1, ADAR, ADGRF4, AGTR2, AIF1, AIRE, AKAP1, AKAP10, AKR1B1, AKR7A2, ALAS1, ALDH1A3, ALDH6A1, ALPK2, ANAPC15, ANKH, ANKRD22, ANKRD63, ANP32E, AOX1, APEH, APOA2, AQP5, AREG, ARF3, ARFGAP3, ARG2, ARHGAP35, ARHGEF16, ARL16, ARL4C, ARMCX2, ARSA, ASH1L, ATP2A2, ATP2C2, ATP5F1E, ATP6V1D, ATP6V1F, ATP8A1, ATP8A2, ATPAF2, ATXN10, AUH, AZGP1, B3GNT7, BAX, BCKDHA, BCL2, BCL2A1, BCL2L2, BCLAF3, BIRC5, BMP2K, BMP4, BMP6, BUB3, C1QC, C2orf42, C5AR1, C9orf72, CABLES1, CABP7, CACNA2D2, CAMK2D, CAPG, CAVIN1, CBX3, CBX5, CCDC150, CCKAR, CCL2, CCL7, CCN1, CCN5, CCND3, CD101, CD14, CD209, CD276, CD47, CD68, CD79A, CD86, CD8A, CD9, CDC123, CDC42EP4, CDC5L, CDCA4, CDHR1, CDKN2A, CDT1, CEACAM20, CEACAM6, CEMIP, CEP350, CFAP43, CHN2, CHPF, CHST2, CIAO2A, CKS1B, CLEC2B, CLGN, CLIC4, CLTC, CMC2, CMSS1, CNTN3, CNTROB, COL11A1, COPG1, COX6A1, CPLX3, CRIP2, CRTAP, CSRP2, CST1, CST7, CTNNBIP1, CTSC, CTSS, CUL3, CXCL13, CYP2C9, CYP2E1, CYP4F11, DAB2, DCK, DCTD, DCUN1D4, DDX18, DDX27, DEAF1, DHX15, DICER1, DIDO1, DLG4, DLX3, DMD, DNAJC15, DNASE1L3, DNASE2, DNMT3B, DOCK7, DOCK8, DR1, DROSHA, DSG2, DST, DTL, DUOXA1, DYRK2, ECPAS, ECRG4, EDNRB, EHD4, EIF4G1, EMP3, ENOSF1, EPHA8, EPPK1, EPS15, ERAP2, EREG, ETNK1, ETNPPL, ETV3, ETV6, EXOG, EZR, F2RL1, FADS1, FAM149B1, FAM174B, FBXO46, FCGR1A, FLNA, FLNC, FN1, FNBP1L, FOLR1, FOXP2, FZD4, G0S2, G3BP1, GAB2, GALNT11, GAREM1, GDF15, GFER, GFPT1, GJA1, GLI3, GMNN, GNA13, GNG13, GOT2, GPKOW, GPM6A, GPR137B, GPR37, GRINA, GSTCD, H2AZ1, H2BC14, H2BC5, H2BC9, H4C14, H4C4, HBA2, HBS1L, HCN2, HCST, HDAC9, HELZ, HERC5, HES1, HEXIM1, HIBCH, HIPK3, HLA-DRB5, HMCES, HMGB2, HMGN4, HMMR, HOMER1, HOXB9, HP1BP3, HRH1, HS3ST6, HSF2, HSP90AB1, HSPA1A, HSPA6, HTR2B, HTR5A, IDH1, IDH3A, IFI35, IFNA17, IFNGR1, IGF2BP3, IL12B, IL4R, IL6, IL7R, ILF3, ING3, INSIG1, IPPK, ISG20, ISG20L2, ITGA2, ITGA6, ITGBL1, ITPR3, JMJD7-PLA2G4B, KANK2, KANK4, KCNG1, KCTD13, KDELR3, KIAA0586, KLF3, KLHDC3, KLHL9, KLK12, KMT2A, KRT18, KRT2, KRT33B, LAMA4, LAMTOR3, LARP7, LCK, LIN9, LMAN1, LMF2, LMO4, LPAR1, LRRC32, LRRC42, LSR, LY9, LYRM1, MAFF, MAGEA11, MAGEB2, MAGEC1, MAK, MAN1A1, MAP3K6, MAP4, MAPK1, MARVELD2, MASP1, MAST4, MCEE, MCM6, MCM8, MCOLN1, MFAP3, MIS18BP1, MKKS, MKRN1, MLLT11, MMP11, MMP14, MMP3, MMUT, MOAP1, MRNIP, MRPL3, MRPL4, MRPL44, MRPS31, MRTFB, MS4A1, MSRB3, MTCH2, MTFP1, MTMR1, MTMR2, MVD, MYH2, MYH9, MYL1, MYLIP, MYLK, MYO6, MYRIP, NAA15, NACA, NCK2, NDRG1, NDUFS3, NEDD9, NEU1, NFIB, NFKB2, NFKBIL1, NFKBIZ, NIBAN1, NIT1, NIT2, NOLC1, NOP58, NOTCH3, NPR3, NQO1, NR4A3, NRIP3, NTSR2, NUCKS1, NUSAP1, OAZ2, ODF2, OGFOD1, OGT, ONECUT2, OPLAH, OR10G4, OR2A12, OR56A1, ORAI3, OSBP, OVOL2, OXTR, P4HA1, PANX1, PAQR6, PCMTD2, PCNX1, PDCD4, PDE4B, PFKFB2, PGAM2, PGPEP1, PHIP, PHKG2, PIK3CB, PIK3R3, PITPNB, PKD2, PLAG1, PLAGL1, PLD1, PLEK2, PLEKHA4, PLEKHB2, PLPP1, PMM2, POLDIP3, POLK, POLR2A, POU2F3, PPP2R1A, PPRC1, PRDX1, PRKCB, PRP4K, PRPF40A, PRRG1, PSIP1, PSMC1, PTK7, PTPN14, PTTG1, PTX3, PURB, RAB11A, RAB27B, RABIF, RAD51B, RAD54L, RAMP2, RBM8A, RELB, RETREG1, RFC3, RFX3, RHOA, RIN2, RIPOR1, RIT1, RNASE2, RNF126, RNF213, RNF41, RNF44, RNMT, RNPS1, RPL14, RPL22, RPL23, RPL29, RPS7, RRM2, RSAD2, RSL1D1, RTCA, S100A10, S100A4, S100A6, SACS, SCAPER, SCN8A, SDHB, SDR39U1, SEC23B, SEC24A, SEMA6A, SEPTIN9, SERINC5, SETD2, SETD5, SF3A2, SFRP1, SFXN5, SGSM3, SH3BGRL2, SHMT2, SIN3B, SKI, SLC12A4, SLC15A2, SLC16A7, SLC22A5, SLC24A3, SLC25A36, SLC26A4, SLC27A2, SLC31A1, SLC34A2, SLC35F3, SLC39A4, SLC39A7, SLC6A8, SLC7A2, SLC7A5, SLTM, SMARCD2, SMIM29, SNF8, SNRPG, SOBP, SORBS2, SPA17, SPINK5, SPOCK3, SPP1, SRD5A3, SRP19, SSH3, SSR2, SSRP1, ST3GAL2, STAT3, STAT5B, STAU1, STEAP3, STIL, STK33, STK39, STS, STUM, STX11, SVIL, SYNCRIP, SYT1, TAAR1, TAC3, TAF15, TAF5, TAF6L, TAT, TBC1D9, TBC1D9B, TBL3, TCF20, TERF2, TERF2IP, TGFBR3, THOC3, THRB, TIAM1, TM7SF2, TM7SF3, TMEM177, TMEM216, TMEM9B, TNFAIP3, TNFRSF11A, TNFRSF1B, TNFRSF9, TNFSF14, TNRC18, TOP1, TOP2A, TOPORS, TOX3, TPD52, TPI1, TPP2, TPR, TPSB2, TRERF1, TRHDE, TRIM25, TRPC3, TRPC6, TRUB2, TSC22D1, TSHZ2, TTF2, TUBB2A, TUBB6, TWSG1, TXK, TXLNB, TXNIP, UACA, UBE2B, UBE2L6, UBE2N, UGT2B10, USP12, VASP, VAV3, VDR, VHL, VPS37B, VSTM2B, VWA8, WDR4, WDR6, XYLT2, YARS1, YPEL3, ZBTB18, ZBTB25, ZC3H11A, ZFAND6, ZFP36L2, ZMYM6, ZNF235, ZNF318, ZNF492, ZNF560, ZNF830, ZNHIT2

Column: 1476-4598-12-70-S6.xlsx-c2_all_v3_1_symbols_7ARACNE_FAe-Unnamed_178
Genes (581): AAMDC, ABCA2, ABCA8, ABCC6, ABCG1, ACIN1, ACLY, ACOX2, ACSF2, ACTG1, ADA, ADAM17, ADAMTS19, ADGRB2, ADISSP, AFAP1, AGFG2, AHNAK2, AKIRIN2, ALDOA, AMD1, AMFR, ANGPTL2, ANKRD46, ANO1, ANPEP, ANXA1, ANXA3, ANXA5, AP2S1, AP3B1, AP3B2, APLP2, APOB, APOBEC3F, AQP6, ARHGEF10, ARPC3, ASAH1, ATAD2, ATF2, ATP6V1B2, ATXN7L3B, B3GNT5, BARD1, BCL11A, BCL2A1, BHLHE41, BICDL1, BLM, BMP2K, BNIP3L, BRME1, BTBD1, BTBD3, BTG2, C1QTNF4, C9, CAMKK2, CANX, CAP1, CARF, CAST, CBFB, CBX5, CCDC15, CCDC88A, CCKBR, CCL23, CCNE2, CCNYL1, CD24, CD27, CD38, CD47, CD74, CDC42EP4, CDC45, CDCA3, CDCA7L, CDK1, CDK13, CDK2AP1, CDK2AP2, CDK5R1, CDKN1A, CHAF1A, CHI3L1, CHMP4C, CHST4, CHST7, CILK1, CIMAP1B, CITED2, CKS2, CLGN, CMPK1, CNKSR2, CNN3, COCH, COG2, COG7, COL16A1, COL1A1, COQ3, COX6A1, CPEB4, CREB3, CRIPT, CRTAP, CUL2, CWH43, CXCL2, CXCL9, CXCR4, CYFIP2, CYP2E1, CYP3A5, DAB2, DAP, DARS1, DAZAP2, DBX1, DCP2, DCTN4, DCTPP1, DDAH1, DDX23, DDX3X, DEFB1, DFFB, DGCR2, DHRS3, DHX58, DIP2A, DKK1, DLAT, DMP1, DMXL2, DPYD, DSCAM, DSG2, DTNBP1, DTWD1, DUSP11, DUSP5, DUSP7, DYNC2I1, ECEL1, EED, EEF1E1, EFEMP1, EGFR, EGLN1, EIF2S3, EIF5A, EIF5A2, EPHA2, ETFB, ETNK2, EVI2B, EXD2, EYA2, F2, F2RL2, F7, FAM241B, FANCD2, FANCL, FARP2, FARSB, FBXL17, FBXO21, FBXW7, FGFR3, FHIP1B, FMNL1, FOLR1, FOS, FOXJ3, GABPB2, GABRB2, GABRE, GADD45A, GALC, GALNT13, GATA4, GCAT, GCSH, GDF15, GEMIN2, GGCT, GLRX2, GNL3L, GPATCH4, GPM6A, GPR50, GPX3, GRB14, GREB1, GSG1L, GSPT1, GTF2H3, GTSE1, GYG2, GYPA, H2AZ2, H4C6, HACD3, HBA1, HDHD5, HELLS, HES1, HESX1, HGD, HLA-DQB1, HLA-E, HLA-F, HLTF, HMGB2, HPGDS, HTR2C, ID2, IFI16, IFI30, IFNA21, IFNGR2, IGFBPL1, IGL, IL12B, IL13, IL15, IL27RA, IMPA2, INPP4B, INSIG1, IRF2, ITIH4, IWS1, KANK4, KANSL1, KAZN, KCNAB1, KCNK1, KCTD3, KDM6A, KIAA0319L, KIF14, KIF2B, KLC3, KLF13, KLHL41, KMT2A, KPNA1, KPNA2, KRT14, KRT32, KRT81, L3MBTL1, LAMC1, LAMC2, LAMP3, LAPTM4B, LASP1, LDLR, LEPROTL1, LGALS1, LIN7A, LITAF, LMAN2L, LOXL2, LPXN, LRRC37A3, LRRC41, LYRM1, LYRM9, LYSMD2, MAF, MAN1A1, MAP1LC3C, MAP2K4, MAPK10, MAPK1IP1L, MAPK3, MAT2A, MATN3, MCM6, MECR, MED4, MEDAG, MEGF9, MEOX2, METTL14, METTL9, MGAT4A, MGP, MKNK2, MLNR, MMGT1, MMS19, MMS22L, MORN5, MRFAP1, MSN, MT1E, MUTYH, MXRA7, MYH10, MYL1, MYLIP, MYOF, NACC2, NANOG, NBEAL2, NCCRP1, NDST1, NDUFB5, NDUFB8, NDUFV2, NEDD4, NEK7, NFIB, NHERF2, NHP2, NKAIN2, NLRP14, NMB, NMT1, NOP16, NOSIP, NPC1, NPTXR, NPY1R, NR1D2, NR1H3, NR3C1, NR5A2, NT5DC3, NTAQ1, NTN3, NUFIP1, NUP85, NXPH1, OGDHL, OPLAH, OPN1MW2, OPN3, OR2A1, OR5M1, OR8H2, OSMR, OXSR1, P2RY1, PAFAH1B3, PAGE1, PARM1, PARP1, PATZ1, PAX8, PCGF5, PCYT1B, PDE6D, PDE7A, PDLIM4, PECAM1, PENK, PES1, PGAP6, PGF, PHF20, PHGDH, PICALM, PIGM, PKIB, PLAG1, PLAT, PLCB2, PLCD1, PLEKHG5, PLIN2, PLIN4, PLK1, PLLP, PLPBP, PLXNA1, POLE, POLE2, POMGNT2, PON3, PPM1F, PPP1R14A, PPP1R9A, PPP2R1B, PPRC1, PRIMPOL, PRKD1, PRNP, PRORP, PRPF40A, PRRX1, PRTFDC1, PSMC2, PTGER2, PTGR1, PTK2, PTPRD, PTPRK, PTPRZ1, PUM3, PYROXD1, QPCT, QTMAN, RAB17, RABGGTB, RAC1, RAD50, RALGAPA1, RANBP1, RAP2C, RASA4, RASGRP1, RASSF4, RBFOX2, RBM8A, RDX, RELA, RENBP, RER1, REV3L, RFX5, RHEB, RMDN3, RPL18, RPL31, RPL41, RPS12, RPS21, RPS8, RRH, RRP9, RSPO1, RUNX1, SACK1B, SBNO2, SC5D, SCHIP1, SDCBP, SEC11C, SEC24B, SELL, SEMA3A, SEMA4D, SERINC5, SERPINA6, SERPINB1, SERPIND1, SERPINF2, SESTD1, SETX, SF3A2, SGCB, SI, SIGLEC5, SKAP2, SLC12A8, SLC16A1, SLC16A5, SLC18A2, SLC23A2, SLC25A10, SLC25A22, SLC25A37, SLC27A2, SLC35D3, SLC38A10, SLC44A1, SLC50A1, SLC7A10, SLC9D1, SLIRP, SLIT1, SLU7, SLURP1, SMC1A, SMIM8, SNAPC1, SNRPA1, SNX11, SOAT1, SP100, SP5, SPOCK1, SPON1, SQLE, SRA1, SRCAP, SSBP4, SSR2, SSR3, ST18, ST6GAL1, STAT1, STAT4, STAT5B, STC2, STT3B, SULF1, SUMO1, SYN3, SYNPO2, TAF4B, TAF5, TAF9, TALDO1, TARDBP, TBX21, TCF7L1, TCIRG1, TDO2, TEDC1, TEFM, TERF2IP, TGFB1, TGFB3, TIE1, TJP2, TLE3, TMEM45A, TMEM80, TNFAIP8, TNFRSF19, TNFRSF1A, TNFRSF25, TNIP1, TOB1, TOPBP1, TP53INP2, TP53RK, TPCN1, TPM3, TRIB1, TRIM23, TRPC6, TSPAN14, TSPAN8, TTC27, TTK, TTLL4, TUBA3C, TUBA4A, UBE2L6, UBE3A, UMPS, UPP1, UQCRB, URB2, UTF1, VAMP4, VAT1, VCAN, VPS39, WDR12, WDR24, WDR3, WDR55, WEE1, WLS, YTHDC1, ZBTB11, ZBTB14, ZBTB18, ZEB1, ZFAND5, ZIC4, ZIM2, ZNF148, ZNF317, ZNF652, ZNF827, ZNF93, ZWILCH

Column: 1476-4598-12-70-S6.xlsx-c2_all_v3_1_symbols_7ARACNE_FAe-Unnamed_179
Genes (587): ABCG1, ABHD11, ABHD12, ABHD5, ABLIM3, ACOT13, ACOT9, ACTR3B, ADA, ADGRE1, ADGRG1, ADGRL4, ADPRM, AFF3, AFM, AGA, AGAP1, AGPS, AK5, AKAP12, AKR1D1, ALDH1A1, ALKBH2, AMPD1, ANKRD10, ANKRD26, ANKZF1, AP1S2, APOBEC3B, APOD, APOL2, AQP7, ARFGEF1, ARHGAP5, ARL6IP6, ARPC1B, ARPC2, ASB16, ASB2, ATF7, ATP1B1, AXL, B4GALT6, BANK1, BASP1, BCAT2, BCL2L1, BCOR, BEX2, BIRC5, BLM, BMP8B, BPNT2, BRIP1, BTAF1, BTBD8, C11orf96, C1D, CA4, CABCOCO1, CACNA1G, CALML6, CAMP, CAVIN1, CBARP, CBFA2T2, CBX1, CBX7, CCDC33, CCDC80, CCN4, CCNA2, CD4, CD59, CD79A, CD9, CD96, CDC37, CDH2, CDK1, CELA2B, CEND1, CENPI, CETN2, CFAP69, CFAP96, CFL2, CHKA, CHST2, CITED2, CLASRP, CLDN7, CLIP4, CNKSR3, COCH, COL17A1, COL1A2, COPB2, COX7A2, CPEB4, CPM, CREG1, CRIM1, CSF1, CSRNP3, CSRP2, CST7, CTDSPL2, CTIF, CTSO, CTSS, CUL1, CUTC, CXCL12, CXCR4, CYB5R2, CYB5R3, CYC1, CYGB, CYP24A1, CZIB, DAP, DAXX, DBNDD1, DBNDD2, DCTPP1, DDIT4, DDX27, DGKI, DIS3L, DKK1, DLGAP5, DNAJC5, DPYSL3, DPYSL4, DRC8, DSCC1, DSP, DTD2, DTL, DUSP7, E2F1, EDN2, ELAVL1, ENPP2, ENPP7, EPB42, EPO, EPRS1, EPSTI1, ETFDH, EVI2A, EYA1, F12, F3, F5, FAIM, FAM111A, FBXO15, FBXO32, FBXO9, FCGR2A, FCGR2B, FERMT2, FGF18, FH, FHOD1, FKBP2, FLOT1, FLRT1, FNBP4, FNDC3A, FOS, FRMD4A, FSTL3, FTSJ1, GADD45B, GART, GBP1, GCH1, GEMIN6, GFRA4, GGH, GINS3, GLCCI1, GNG2, GNMT, GOLGA4, GON7, GP1BA, GPR137B, GPRC5A, GPS1, GRK4, GRK6, GSR, GTPBP8, H3C6, H3C8, H4C12, H4C14, HBE1, HCLS1, HELLS, HES7, HEXA, HLA-G, HMG20B, HMGCR, HNRNPH2, HOXB13, HOXB5, HOXC5, HP1BP3, HPD, HPN, HSPA2, HTR4, HUWE1, HYI, IFFO2, IFIH1, IFNA5, IFNB1, IFT80, IGLL5, IGSF23, IGSF8, IL11, IL12RB2, IL21R, IL2RA, IMMT, INPP1, INPP5A, INS, INSIG2, INSM2, IPO5, IQGAP2, IRAK1, ITGB1, ITGB4, ITGB7, ITM2A, ITPKA, JUND, KALRN, KAT2B, KCNN3, KCTD12, KIF11, KIF18A, KIF2C, KLF7, KLHL30, KLHL7, KLRC3, KLRK1, KMT2A, KRT34, KRT7, KRT81, KYNU, L3MBTL1, LAMC2, LAT2, LEMD1, LEP, LIFR, LIPA, LMBRD2, LMO4, LOXL2, LPIN1, LRRK1, LTA, LTV1, LYRM2, LYSMD2, MACROH2A1, MAGED1, MAN2A1, MANSC1, MAOA, MAP2K1, MAP7D1, MAPRE3, MARCO, MBNL3, MCHR2, MDN1, MED13L, MEGF9, MFN2, MLLT11, MLPH, MNT, MOB4, MORF4L2, MPHOSPH8, MTOR, MYBL2, MYH10, MYH11, MYL4, MYL9, MYO1E, MYO3A, MYO7A, N4BP1, NAB1, NALF1, NAMPT, NASP, NCALD, NCK1, NCOA2, NDC80, NDUFA1, NDUFB2, NECTIN1, NEFL, NEURL2, NEUROD4, NF1, NGF, NIPAL3, NME8, NMT2, NOL7, NPB, NPHP1, NPR2, NR2C1, NRAP, NREP, NRG2, NT5DC1, NTAN1, NTHL1, NTRK3, NTSR2, NUCB1, NUCLEOLIN, NUMA1, NUP214, NUPR1, NXF1, OAT, ODC1, OGFOD2, OLFM1, OPTN, OR1J1, OR56B4, OR5M10, OR8U1, OSBPL10, OSMR, OXR1, P2RY2, P3H4, PALS1, PARP12, PBX1, PDE4A, PDE7A, PDE9A, PDXDC1, PGAP1, PHB2, PI3, PIAS3, PIAS4, PIGT, PIK3C2A, PIK3CD, PIPOX, PITRM1, PKD1, PKP4, PLA2G12A, PLCB3, PLCL2, PLK1, PLPP3, PLXNB2, PLXNB3, POLA1, POLE2, POLR1D, POLR1G, POLR3B, POLR3F, POR, PPIF, PPL, PPOX, PPP1R11, PPP1R16B, PPP1R3C, PPP2R2A, PQBP1, PRC1, PRKD2, PROCR, PROK2, PRRX2, PRSS12, PSD3, PSMC3, PSMD14, PTP4A1, PTPN18, PTTG1IP, QRFPR, RAB11A, RAB24, RAB40B, RAB5B, RALGAPA2, RALGDS, RARA, RASD1, RASGEF1A, RBM27, RCAN1, RCN2, RGS12, RGS9BP, RHOA, RHOB, RNF144B, RNF167, RNF19B, RPL23, RPL31, RPL32, RPL37A, RPS27, RPS9, RRP9, RTN4, S100A10, S100A12, S100A16, SACK1H, SAMD4A, SAMD4B, SAXO1, SBF2, SCD, SCHIP1, SCML1, SDHD, SDK2, SEMA5A, SEPTIN2, SERINC5, SERPINF1, SETDB1, SGPL1, SGTA, SHCBP1, SHMT2, SHTN1, SKP2, SLC17A1, SLC20A1, SLC28A1, SLC28A3, SLC35G2, SLC47A1, SLC4A7, SLCO1A2, SLFN11, SMAP2, SMG7, SMOC2, SNAPIN, SNRPA, SNRPC, SNX16, SOS1, SOX10, SOX4, SP100, SPATA24, SPATA2L, SPNS2, SPRR1A, SPTLC1, SRC, SREBF1, SRGN, SRSF1, SRSF3, SSPN, SSR1, SSR4, SSRP1, ST3GAL1, ST7, ST8SIA4, STEAP1, STRN3, STX16, SULT2B1, SYNJ1, SYT1, SYT11, TAF1D, TBX15, TC2N, TCEA2, TCF19, TCF7L1, TCF7L2, TEAD1, TES, TFPI2, TGFB3, TGFBR3, TH, TIAM1, TIMELESS, TIPARP, TK1, TK2, TLE2, TMED10, TMED4, TMEM184C, TMOD2, TMT1A, TNC, TNFSF9, TOMM70, TOP2A, TP53BP2, TRAK1, TRIM31, TRIP13, TSLIG3B, TSPAN1, TSPAN6, TTYH1, TUBA4B, TUBB, TUBB2A, TWSG1, TXNIP, TYMS, TYW5, UBE2G2, UCKL1, UFSP2, USP14, VAMP7, VCL, VEGFA, VEPH1, VIPR1, VPS4B, VPS72, VWA5A, WASHC3, WDR46, WFS1, WNT2, WNT5A, XRCC1, YIPF1, YWHAH, YWHAZ, ZBTB7B, ZEB2, ZFYVE16, ZIC1, ZNF146, ZNF529, ZNF555, ZNF574, ZNF600, ZNF653, ZXDC

Column: 1476-4598-12-70-S6.xlsx-c2_all_v3_1_symbols_7ARACNE_FAe-Unnamed_180
Genes (589): ABCA3, ABCC11, ABCE1, ACADM, ACER3, ACOX2, ACP1, ACSBG1, ACSL1, ADAM12, ADAM8, ADCY4, ADCY5, ADGRA3, ADH4, ADISSP, ADRA2A, AFF4, AGRN, AK4, AKAP9, AKT3, ALDH1A1, ALDH5A1, ALDH7A1, ALDOC, AMBP, AMBRA1, ANKRD46, ANKRD54, ANLN, ANP32E, ANXA2, AP2A2, AP3S1, AP4M1, APOBEC3B, APOO, AQP9, ARF4, ARSL, ASMTL, AURKB, B4GALT5, B9D1, BAMBI, BBS4, BCL10, BCL2A1, BCL2L12, BHLHE40, BIRC2, BMP7, BMP8B, BMPR1A, BTBD1, C10orf88, C19orf53, C1orf116, C2CD2, C2orf72, C3orf52, C8orf82, CABYR, CAMKK1, CAT, CBFB, CBS, CCDC91, CCL26, CCNA1, CCNB1, CCNB2, CCT6A, CD14, CD200, CD48, CD81, CDC20, CDC34, CDC50B, CDH4, CEACAM1, CEP19, CETN2, CETN3, CFB, CFDP1, CFHR5, CFL2, CHD1, CHD2, CHPT1, CHRNE, CHTOP, CIAO2A, CKAP4, CLEC7A, CLIP1, CLSTN1, CLTA, CLTCL1, CNBD2, CNNM3, CNOT4, COL1A1, COL4A1, COMT, COPS3, COQ10B, COX11, CPD, CPSF4, CRIP1, CRYAB, CSF3, CTBP2, CTCF, CTSB, CTSC, CUL5, CXCR5, CYBRD1, CYP27B1, CYP2E1, CYP4F22, DAAM1, DAP3, DDIT3, DDX20, DECR2, DEFB135, DGCR6, DKK1, DLGAP5, DLX2, DMRT1, DMXL2, DNAJA1, DNAJA4, DNAJB2, DNAJB4, DNAJC27, DNTT, DOK7, DPYS, DSCC1, DUSP6, ECHDC2, EDIL3, EEA1, EEF1B2, EEF2, EGR1, EID2, EIF3B, EIF5A, ELOB, ENPEP, ENTPD1, ETNK1, EXO1, F2RL1, F2RL2, F2RL3, F3, FABP1, FADD, FAM110B, FAM135A, FANCL, FAXDC2, FCGR3A, FGF7, FGFRL1, FLVCR2, FN3K, FNDC3B, FNTA, FOCAD, FOXA1, FOXC1, FUBP1, FUS, FXYD5, FYB1, FYN, GAD2, GALR3, GAST, GATAD1, GCDH, GCH1, GDA, GDF15, GGCX, GIMAP4, GINS1, GLRB, GNAQ, GNGT1, GON7, GPR155, GPR88, GPSM3, GPX4, GSDME, H1-10, H2BC12, H3-3B, H4C11, HAUS7, HBD, HBEGF, HDAC5, HEATR6, HEG1, HMCN1, HMMR, HOXA4, HOXC4, HOXC5, HOXD12, HPCAL1, HSPBAP1, HSPD1, HTR5A, HTRA3, ICAM2, ID2, IDH3B, IFIT1, IFITM2, IGDCC4, IGFBP4, IGSF3, IL10RB, IL11RA, IL20, INPP5E, INTS2, IRX3, ITCH, ITGA2B, ITGA3, JPH3, KCNK1, KCNK10, KCTD10, KCTD17, KHSRP, KIAA1755, KIF11, KIT, KLHL5, KNTC1, KRT10, KRT19, KRT5, KRTAP4-9, LACC1, LAD1, LAMA4, LAMC1, LBP, LDLRAD4, LIN37, LIPT1, LNPK, LPL, LRRC43, LSS, LYAR, LYSET, LYSMD2, MAGOH, MAP2K2, MAP2K3, MAP4K4, MAPK1, MAPK1IP1L, MARCKS, MB, MBIP, MBOAT2, MCHR2, MCM6, MCOLN3, ME1, ME2, MECOM, MED24, MEDAG, MET, METAP1, METTL9, MICAL2, MKI67, MMP1, MMP2, MPZL1, MRGPRF, MRPL37, MRPS5, MRTO4, MSH4, MSH6, MT1F, MTAP, MTCH1, MUC1, MUC15, MVP, MXI1, MYB, MYD88, MYL11, MYL4, MYL6, MYLK, MYO10, MYRF, N4BP1, NARF, NAT9, NBN, NCF1, NCOA3, NCOA7, NDC80, NDFIP2, NDUFAF8, NEIL3, NELFE, NET1, NID2, NONO, NR4A1, NR4A3, NREP, NTAQ1, NTRK2, NUCB1, OCA2, ODAD3, OGA, OGFR, OIP5, OR1B1, OR4C16, OR5L2, OR6M1, ORC6, OSBPL3, OSMR, OTUB2, OXCT1, P2RY4, PAAF1, PAPPA, PARD3, PBXIP1, PCDH17, PCLAF, PCMTD2, PCNP, PCSK5, PDE1A, PDE5A, PDIA4, PDLIM1, PER2, PEX11B, PFKM, PFN2, PGAM1, PHF3, PHGDH, PHKA1, PLAC8, PLCB1, PLEKHB2, PLK2, PLPP3, PLSCR3, PLXND1, PMF1, PMP22, POLA2, PPARD, PPM1K, PPP1R3C, PPP2R5A, PRCC, PRDX1, PRKCSH, PROK1, PRPF4, PRSS33, PRTN3, PSAT1, PSEN2, PSMC4, PSRC1, PTCH1, PTH1R, PTK6, PTN, PTPN12, PTPN22, PTPRE, PTPRN, QRICH2, QTMAN, RAB38, RABEP1, RABGAP1L, RAD18, RAF1, RASSF5, RBM15B, RBM41, RBMS1, RC3H1, RCAN2, RECQL5, RGS17, RHOA, RHOBTB3, RIN3, RLN1, RMDN1, RNF17, RNF19B, RNF32, RNF41, RPF2, RPL23, RPL34, RPS10, RPS27L, RPTN, RRP12, RUFY2, RUVBL1, RXRA, S100A3, SAE1, SAT1, SBK1, SCAP, SCNN1G, SDHC, SEC61B, SELE, SELENOH, SELENOP, SEMA7A, SERPINA3, SERPINB1, SERPINB5, SERTM1, SETBP1, SGO1, SH3BGRL2, SH3BP4, SKIL, SLA, SLC14A1, SLC1A4, SLC25A47, SLC26A11, SLC27A3, SLC34A1, SLC38A6, SLC39A14, SMARCC1, SMC1A, SOCS2, SORBS2, SOX10, SPC25, SPCS2, SPCS3, SPEG, SPIB, SPIRE1, SPRED2, SRGAP2C, SRRM1, SRSF5, SRSF8, SSX1, ST3GAL2, ST6GAL1, ST8SIA4, STAT3, STIL, STRAP, STT3A, SULT2B1, SUPT20H, SUPV3L1, SYNGR1, SYNJ2, SYT2, TARDBP, TBC1D5, TBC1D8B, TCAP, TCEAL2, TENM1, TESMIN, TEX13B, TFAP2A, THBS1, TIMP1, TLCD4, TLE1, TLN1, TM4SF1, TMED3, TMEM125, TMEM126A, TMEM144, TMEM158, TMEM209, TMEM47, TMIE, TMPO, TMSB10, TMTC1, TNFSF9, TNS1, TOMM5, TOMM70, TOR1AIP1, TOR3A, TPD52, TPH1, TPR, TPST1, TPST2, TRAF1, TRAF6, TRAK2, TRAM2, TREM1, TRIB3, TRIM24, TRIM63, TRPC1, TSPAN31, TSPAN32, TSPO, TTLL11, TUBA1C, TUBA4A, TUBA8, TUBB, TUBB2A, TUBD1, TWF1, TXN, UBE2V2, UCK2, UFD1, UNG, UROS, USP34, VANGL2, VAPA, VAV3, VPS13A, VSTM4, WDR47, WIPF2, WNT11, WTAP, ZBTB38, ZFP42, ZFYVE16, ZHX3, ZMYM6, ZNF106, ZNF182, ZNF250, ZNF273, ZNF639

Column: 1476-4598-12-70-S6.xlsx-c2_all_v3_1_symbols_7ARACNE_FAe-Unnamed_181
Genes (582): AAAS, ABCA1, ABCA3, ABCC6, ACER2, ACTL6A, ACTN2, ACTN4, ADAM10, ADAP1, ADAR, ADGRB1, ADGRE1, ADK, ADNP, ADORA3, AFM, AFTPH, AGPAT3, AGTPBP1, AGTR1, AHR, AKT2, ALAD, ALAS2, ALDH3A2, ALPK2, ALYREF, AMPD2, AMY2A, ANAPC5, ANKRD11, ANKRD24, ANKRD28, ANKRD36B, ANKZF1, ANP32B, ANXA10, ANXA4, ANXA5, AP1G2, AP4M1, APBB1IP, API5, APP, ARFGEF1, ARFGEF3, ARHGAP26, ARHGDIB, ARID5A, ARL6IP1, ARMH4, ARRB1, ARSF, ARSI, ATP5IF1, ATP7A, AUH, AUTS2, AXIN2, AXL, B3GALNT1, B4GALT6, BATF3, BBLN, BCLAF1, BCOR, BFAR, BIRC3, BIRC5, BLTP1, BNC1, BOD1L1, BRCA1, BRD2, C14orf119, C1RL, C4orf46, CA8, CAB39L, CACFD1, CALM1, CASR, CBFB, CBR3, CBX1, CCDC149, CCL4, CCN4, CCN5, CCNA2, CCNB1, CCR7, CD200, CD24, CD40, CD48, CD72, CDC20, CDC42BPA, CDCA8, CDR2L, CDS1, CEACAM3, CFAP69, CFL2, CFLAR, CGN, CHAF1A, CHRNA6, CHUK, CKS2, CLIP3, CLMN, CLTB, CMKLR2, CNNM2, CNTLN, COL11A1, COL23A1, COL4A2, COL4A3, COL6A2, COL7A1, COL8A2, COMMD10, COX7B, CPA3, CPNE2, CPVL, CREBZF, CSDC2, CSN1S1, CTDSPL, CTSH, CTSZ, CUL1, CXCL10, CXCL11, CXCL12, CYB5B, CYCS, CYP1A1, CYP2J2, DBX2, DEFB136, DEPTOR, DGKI, DGUOK, DIAPH2, DIPK1A, DLX4, DMGDH, DNAJA1, DNAJC19, DNM1, DPYS, DTYMK, DUSP7, ECI1, ECT2, EEF2K, EGLN1, EGR4, EIF2S2, EIF3H, ELK3, ELMO1, EMC2, EMC8, ENAH, ENC1, ENPP2, ENPP5, EPHB1, ERI1, EXOSC4, EXTL3, FABP3, FABP7, FADS3, FAM107A, FAM110C, FAM131B, FAM184A, FBXL3, FBXL7, FBXW11, FGA, FKBP11, FLNC, FNDC5, FOS, FOSL2, FOXC1, FOXD3, FOXL2, FOXM1, FRAT2, FSCN1, FUT3, FXYD5, FZR1, GABARAPL1, GABBR2, GABRA1, GADD45A, GAS6, GCNT2, GCSH, GDF2, GIPC1, GLUL, GLYR1, GM2A, GMNN, GMPPA, GNA13, GNA15, GNB5, GNG2, GNL3, GP1BB, GPRIN2, GPT, GRB2, GRK5, GSTCD, GYS1, H3-3B, H4C3, HACD2, HACD3, HAGH, HAPLN1, HBG1, HENMT1, HLA-DRA, HMBS, HNF1B, HNRNPAB, HNRNPD, HOMER3, HOPX, HOXA5, HRAS, HRCT1, HSPA13, HSPG2, HTR6, IARS2, ICE2, IFITM2, IFNL1, IFT25, IGFBP3, IGFBP4, IGSF6, IL12A, INPP4B, INPP5E, INTS7, INVS, ISCU, ITGB3, ITPR2, IVNS1ABP, KALRN, KANK3, KBTBD8, KCNK10, KDM5B, KLF4, KLF5, KLF6, KLHL13, KLHL21, KLHL24, KNSTRN, KPNA4, KRTCAP2, KYNU, LAMB1, LAMB3, LAMP2, LAMP3, LAPTM4A, LARP4B, LHPP, LIPA, LMO1, LNP1, LPAR1, LPP, LRFN5, LRRC59, LTAP1, LUZP1, MAN2B1, MAP2K6, MAP3K12, MAP3K14, MAPK13, MAPK8, MARVELD2, MAVS, MCEE, MCHR2, MCM2, MDH1B, MED12, MEF2C, MFNG, MFSD6, MGAT4A, MGLL, MGST1, MINK1, MIOS, MITF, MRC2, MRPL22, MRPL35, MS4A7, MT3, MUC4, MX1, MXRA8, MYC, MYL12B, MYO10, MYO1B, MYO5A, MYOC, NAF1, NARF, NBL1, NCALD, NCAM1, NCEH1, NCOA1, NCOA3, NDC1, NDUFA13, NECTIN4, NEFH, NFIL3, NHSL3, NID1, NISCH, NNT, NOCT, NOL6, NPAS2, NPAT, NR0B1, NR1H3, NRG1, NTSR1, NUP160, OCEL1, OGT, OLFML3, OLIG2, OR1E1, OR2AG1, OR4C11, OR56B1, OR6X1, P2RY6, PAF1, PAK3, PAK6, PANK3, PARP9, PBK, PCDHGC5, PCSK5, PDE8A, PDLIM1, PDLIM4, PDSS1, PDXP, PFKP, PGM3, PHF3, PHLDA2, PI4KB, PIGS, PIP4K2C, PITRM1, PKIA, PKP4, PLCG2, PLD3, PLEKHA2, PLPP3, PLPP4, PMAIP1, PNP, POLR2F, POP1, POU2F3, POU4F1, PPARD, PPCDC, PPFIA2, PPOX, PPP1R9A, PPP2R5B, PRKCE, PRKG2, PRLR, PROSER2, PRUNE1, PRXL2B, PSEN1, PSMA4, PSMB5, PSMC5, PTGDR2, PTH2, PTPRG, PURB, RAC2, RAPH1, RARA, RBBP9, RBM25, RELN, RENBP, RET, RFXANK, RGS2, RHD, RHOQ, RIDA, RIOK3, RMND5A, RMND5B, RNASE1, RNF182, RPL10L, RPL35A, RPS11, RRP9, RSBN1, RUBCN, RUNDC3B, S100A9, SAMD5, SAP18, SC5D, SCG3, SCN1A, SDC1, SEC61A1, SEC61A2, SEPTIN8, SERBP1, SERPINC1, SFRP1, SIGIRR, SIM1, SLC10A6, SLC18A1, SLC1A3, SLC1A5, SLC25A10, SLC25A5, SLC29A1, SLC2A1, SLC4A7, SLC7A11, SMARCAD1, SMC3, SMIM15, SOD3, SOX10, SP100, SP140L, SPHK1, SPOCK2, SPON1, SPPL2B, SPSB2, SPTLC1, SQOR, SRPX, SRSF12, SRSF3, SRSF7, ST3GAL3, STARD4, STAT5B, STC1, STRN, SULT1A1, SYF2, SYNGR2, TAF1, TAF15, TCF7L1, TCIRG1, TDP1, TEAD4, TELO2, TENM1, TENT4A, TENT5B, TFRC, TGFB2, TGFBI, TGFBR2, THAP4, TIAL1, TIPARP, TLNRD1, TM4SF1, TMEM126A, TMEM131, TMEM132D, TMEM232, TMEM62, TNFAIP3, TNFRSF12A, TNFRSF14, TNNT1, TNRC6A, TOPBP1, TPO, TPP1, TPRKB, TRAK1, TRIM22, TRIO, TRIP12, TRMT10A, TRPC5, TSC22D3, TSC22D4, TTC13, TTC34, TTC38, TTK, TTLL10, TUBB6, TUFT1, UCP1, UHMK1, UHRF1, UPP1, UQCC2, USF1, UTS2, VHL, VPREB3, VPS35L, VPS72, WAC, WDR12, WDR37, WDR4, XBP1, XPO1, XTBD1, YEATS2, YWHAE, ZC3H12D, ZFAND1, ZFYVE26, ZFYVE27, ZNF217, ZNF274, ZNF292, ZNF329, ZNF540, ZNF623, ZNF667, ZNF746, ZSCAN31, ZWILCH

Column: 1476-4598-12-70-S6.xlsx-c2_all_v3_1_symbols_7ARACNE_FAe-Unnamed_182
Genes (581): AASS, ABAT, ABHD2, ACAD10, ACER2, ACHE, ACKR1, ACKR3, ACTG1, ACTRT3, ADAM9, ADAMTS17, ADAT1, AFF4, AGFG2, AHCYL1, AKAP12, AKR1B10, AKT1, ALKBH8, AMDHD2, ANGPT2, ANGPTL4, ANKRD13A, ANKRD37, ANXA5, AP2A2, APEX2, APOC1, APOL6, ARG2, ARHGAP19, ARHGAP31, ARHGEF10L, ARLN, ARPC4, ASAP1, ASGR1, ASPA, ASS1, ATP5MC1, ATP6V0A1, ATP7B, ATP9B, ATXN1, AZGP1, B4GALT4, BBS5, BCAM, BCL2L1, BCLAF1, BCOR, BDNF, BICRA, BIRC3, BIRC5, BMAL1, BMP7, BNC1, BRAP, BRSK1, BRSK2, BTBD10, BTN2A2, BTN3A3, C6orf89, CACNG3, CAMSAP2, CANX, CAPG, CASTOR1, CCDC47, CCDC81, CCDC85B, CCDC88B, CCL2, CCNC, CCNK, CCT3, CCT6A, CD274, CD4, CD52, CDC25B, CDK5, CEACAM5, CENPL, CEP350, CEP41, CES2, CFAP45, CHI3L1, CHI3L2, CHRNA6, CHST2, CIT, CITED2, CKS2, CLCA1, CLDN3, CLPB, CLTC, CLXN, COA4, COCH, COL12A1, COL17A1, COL1A1, COL5A3, COMMD10, COPS4, COTL1, COX5B, CRHBP, CRISP3, CSAD, CSF3R, CTHRC1, CTNNA3, CTPS1, CUL2, CWC22, CXCL10, CXCL6, CXCL8, CXCR4, CYB5B, CYBB, CYBRD1, CYLD, DAAM1, DBF4, DCBLD2, DCK, DDX21, DEFB134, DEPTOR, DFFA, DHODH, DLG2, DONSON, DPF3, DPY30, DPYS, DPYSL3, DRAM2, DRC3, DSG3, DUSP5, DUSP6, E2F2, E2F6, ECHDC2, EED, EEF1A2, EGFLAM, EGFR, EIF2AK2, EIF3B, ELL, ELOA, EMCN, EMP2, ENDOU, EPHA1, EPHA7, EPOR, ERFE, ERICH5, ESPL1, ETNK1, ETS2, ETV7, EXT1, EZR, F2RL1, F3, FAM161A, FAM219B, FANCE, FBXO10, FCGR2B, FDFT1, FEN1, FJX1, FKBP4, FLNC, FOCAD, FOXD1, FOXO4, FSAF1, FSCN1, FSTL3, FTL, FXR1, GADD45B, GALNT6, GALR3, GAPDH, GAS1, GATA6, GBP1, GDF3, GFPT1, GLDC, GOT2, GPATCH2L, GSTZ1, GZMK, H2AC13, H2AX, H2AZ2, H4C5, H4C8, H6PD, HCRT, HELZ, HLA-C, HMG20A, HMMR, HOOK3, HPD, HSD11B1, HSPA5, HSPD1, HTR7, ICAM2, ID2, ID4, IDE, IFI30, IFIT3, IFIT5, IFT122, IGLL1, IKZF1, IL20RB, IL27RA, ILK, IMPA2, INHBA, INSR, IRF1, IRF8, ISYNA1, ITGB1, ITPKB, ITPRIPL2, JAZF1, JPH1, KCNC1, KCNN2, KDR, KIAA0930, KIF4A, KISS1R, KLHL20, KLK6, KMO, KMT2A, KMT5B, KRT14, KRT15, KRT5, KRT85, KRTAP21-1, KXD1, LAIR1, LAMA3, LARS2, LBX1, LDAH, LGALS1, LGALS3, LHFPL1, LIMK2, LIN28B, LIPC, LMNB2, LPAR2, LPIN2, LRAT, LRIF1, LSP1, LTBP3, LYG1, MACF1, MAD1L1, MAOA, MAP1LC3B, MAPK8IP2, MARCHF1, MAVS, MCL1, MCM4, MDFIC, MECOM, MED13, MFAP3, MFAP4, MFSD6, MGAT1, MINDY2, MKNK1, MMUT, MPEG1, MRPS14, MS4A6A, MSH6, MTA3, MTF2, MTFP1, MTHFD1L, MUC16, MVK, MYF6, MYO1C, MYOC, MYOD1, NAMPT, NCAPG2, NCAPH, NCOA2, NDUFA2, NEBL, NECAB3, NEDD1, NEURL4, NFAT5, NFKBIZ, NIM1K, NLRP1, NMBR, NMT1, NOL6, NQO2, NR4A3, NUDT2, NUP98, OCA2, OR4S2, OR6B2, OR8G5, ORC1, OSTF1, OXR1, P2RY11, P4HB, PADI4, PAGR1, PAN3, PAPOLA, PARD6A, PARK7, PAX3, PAX9, PBX3, PCCA, PCK2, PCLAF, PDXK, PES1, PEX1, PEX7, PFN1, PGD, PGK1, PGLYRP2, PHTF1, PHTF2, PIERCE1, PIM1, PIP4K2C, PITPNC1, PIWIL2, PLAAT1, PLEKHH3, PLEKHO1, PLLP, PLOD1, PLPP5, PNMA1, POGLUT1, POLR2L, POLR3H, POU2AF1, PPM1L, PPP2R5C, PPRC1, PRG2, PRKCA, PRLR, PROCR, PROS1, PRPS2, PRRG4, PRSS12, PSD4, PSMA4, PSMC6, PSMD6, PSMD7, PTBP1, PTGS2, PTP4A3, PTPN13, PTPRZ1, PWWP2B, PYCR1, RAB20, RAB27A, RAB2A, RAB31, RAB3D, RABAC1, RAD54B, RAMP2, RARB, RARG, RASA4, RBMX, REV1, RFC4, RGCC, RGS10, RGS14, RND3, RNF10, RPL19, RPL21, RPL37, RPL7, RPN2, RPS12, RPS14, RPS6KA3, RRBP1, RTN4R, RUNDC1, RYR3, SAMM50, SAR1B, SCN4B, SCOC, SCRN1, SDCBP2, SDHD, SELP, SEMA3C, SEMA4A, SEMA4B, SEPTIN6, SERINC1, SERPINB1, SESN1, SFI1, SGPL1, SH3BGRL, SHC2, SHOC2, SLC17A7, SLC18A2, SLC26A4, SLC31A1, SLC35D3, SLC38A2, SLC39A12, SLC39A4, SLC44A1, SLC4A1AP, SLC67A2, SLCO4C1, SLIT1, SMAD7, SMARCC1, SMG1, SNAP23, SNRPD2, SNU13, SNX1, SNX7, SOCS1, SORL1, SPAG4, SPANXC, SPOCK1, SREBF1, SRRM1, SRRM2, ST3GAL1, STARD13, STBD1, STC1, STX11, SUPT6H, SYMPK, SYNC, SYNJ2BP, SYTL1, TACSTD2, TADA3, TAF9, TAGLN2, TAOK1, TBC1D1, TBXT, TFAM, TFAP4, TGFB2, TGFBRAP1, TGIF1, TGM2, TIMM10, TIMM50, TIMP3, TJP1, TLK1, TMEM168, TMEM176A, TMEM67, TMPRSS2, TNC, TNFRSF12A, TOP2A, TOR1AIP1, TPM1, TRAK1, TRIM16, TRIM31, TRMT6, TRMT9B, TRRAP, TSC2, TSGA13, TSHB, TSLIG3A, TSPAN4, TTYH2, TUSC3, TYRP1, UBA52, UBAP2, UBAP2L, UBASH3A, UBASH3B, UBOX5, UNC5B, USP13, USP36, UTF1, VAMP8, VAV1, VEZT, VHL, VN1R3, VSIG2, WARS1, WASF1, WASL, WDR3, WDR73, WNK1, WNT5B, WRNIP1, YWHAZ, ZDHHC12, ZDHHC2, ZFAND1, ZFPM2, ZFR, ZMAT3, ZMYM1, ZNF185, ZNF232, ZNF276, ZNF493, ZNF518A, ZNF581, ZNF605, ZWINT, ZXDB
